Paper: PMC5739790
Gene lists read by software from the paper's tables and supplementary files (Rummagene). Names were converted to human gene symbols, whatever the organism studied; row order is not kept.

Column: oncotarget-08-106989.nxml--Gene
Caption: of selected RPPA proteins and phospo-proteins with mRNA expression and immunohistochemistry (IHC) data (Table **3**)  Correlations (Spearman, ρ) between RPPA and mRNA expression levels in Norway training set for hormone receptor- and MAPK activation score proteins (total protein included where available)ESR1PGRARMAPK1MAPK3MAP2K1MAP2K2MAPK8MAPK14JUNRAF1YBX1
Genes (12): AR, ESR1, JUN, MAP2K1, MAP2K2, MAPK1, MAPK14, MAPK3, MAPK8, PGR, RAF1, YBX1

Column: oncotarget-08-106989-s002.docx-0-Gene_Name
Genes (126): ACACA, ADAR, AKT1S1, ANXA1, AR, ATM, BAD, BAK1, BAP1, BAX, BCL2, BCL2L1, BCL2L11, BECN1, BID, BIRC3, BRAF, CASP7, CAV1, CCNB1, CCND1, CCNE1, CDH1, CDH2, CDH3, CDK1, CDKN1A, CDKN1B, CHEK1, CHEK2, CLDN7, COL6A1, CTNNB1, EEF2, EEF2K, EGFR, EIF4E, EIF4EBP1, EIF4G1, ERBB2, ERBB3, ERRFI1, ESR1, ETS1, FASN, FN1, FOXM1, FOXO3, G6PD, GAB2, GAPDH, GATA3, HSBP1, IGFBP2, INPP4B, IRS1, ITGA2, JAK2, JUN, KDR, KIT, LCK, MAP2K1, MAPK14, MAPK8, MAPK9, MET, MSH6, MTOR, MYC, MYH9, NDRG1, NF2, NOTCH1, NRAS, NRG1, PARK7, PCNA, PDCD4, PDPK1, PEA15, PECAM1, PGR, PIK3R1, PREX1, PRKAA1, PRKCD, PTEN, PTPN11, PXN, RAB25, RAD50, RAD51, RAF1, RB1, RBM15, RELA, RICTOR, RPS6, RPS6KB1, RPTOR, SCD, SERPINE1, SHC1, SMAD1, SMAD3, SMAD4, SRC, SRSF1, STAT3, STAT5A, STMN1, SYK, TFRC, TGM2, TP53BP1, TSC1, TSC2, WWTR1, XBP1, XRCC1, YAP1, YBX1, YWHAB, YWHAE, YWHAZ
